Paper: PMC12494813 (part 3 of 3)
Source: Rummagene, which extracts columns of genes from supplementary tables. Genes are given as human symbols even where the study used another organism, and not in the table's order.

Column: mmc13.xlsx-S365A-Unnamed_3
Genes (130): AK3 ANO6 ARID1A ARL3 BAZ1A BAZ1B BLOC1S3 BMS1 BRD1 C1orf52 CBX8 CD320 CDC42 CDCA2 CHD2 CHD7 CIRBP CLASP2 CLIP1 CSTB CTDP1 CTDSPL2 DCAF13 DDX10 DDX18 DDX21 DDX27 DDX52 DEAF1 DGKH DNTTIP1 EAF1 EBNA1BP2 EIF5A FBL FUBP3 FYTTD1 HELB HIRA HMGN5 HNRNPH3 HNRNPUL2 ILF2 IMMT IMP3 IMP4 INO80 ITIH1 KANSL2 KRR1 KRT17 LSM6 MATR3 METTL1 MIS18BP1 MRPS28 MSL3 MX1 NDUFS8 NIFK NIPA1 NIPBL NOL7 NOP56 NOPCHAP1 NSD3 NSMCE1 NTHL1 OAS2 ORC1 OXNAD1 PARP10 PBRM1 PSIP1 PSME3IP1 PUM3 RAB12 RAB8A RAD51AP1 RALY RAP1B RAP2B RCL1 RMDN3 RNF169 RPF2 RPL7L1 RPS20 RREB1 RRP1 RRP12 RRP8 RUNX3 RWDD1 SAFB SCAF11 SCAMP2 SERPINB11 SET SLC39A14 SLC7A6OS SLX9 SMARCA5 SMARCC1 SMARCC2 SMARCD1 SNRPA1 SNX29 SRGN SRI STX12 SUGP2 TASOR TBC1D31 TMEM201 TMPO TPM2 UBE2R2 UTP14A UTP15 UTP18 UTP4 WDR3 WDR36 YTHDF3 ZDHHC6 ZFR ZNF326 ZNF512B ZNF800

Column: mmc13.xlsx-S380A-Unnamed_3
Genes (90): ACP3 AK3 ARID1A ARPC3 ATG2A ATRX BLOC1S3 BLOC1S4 C1orf174 C1orf52 CCT6B CDC42 CFDP1 CHD2 CLASP2 CLIP1 CLIP2 CTDP1 CTDSPL2 CYBRD1 DONSON DPF2 EEF1E1 EIF2S2 FYTTD1 G3BP2 GATAD2A GCC1 GMFG GSTK1 HDGF HELB HIRA HMGA1 KANSL2 KIF22 KRT2 MBD3 MBP MCTS1 MEF2A METAP1 MORF4L1 MPHOSPH10 MRPL17 MRPS23 MTA2 MTMR3 NANP NIPA1 NIPBL NOPCHAP1 NSMCE1 OTUD7B PHF12 PHF20 PSIP1 PSME3IP1 QDPR R3HCC1 RAB10 RAB1A RAB1B RAB22A RAB7A RAD51AP1 RAP1B RAP1GAP2 RAP2B RETREG2 RIC8B RPF2 RUNX3 RWDD1 SET SLC39A14 SLC7A6OS SMARCA4 SMARCC1 SPI1 SPIN1 STX12 STX6 SVIP TPM2 WDR19 WDR3 WHR1 YJU2 ZCCHC17

Column: mmc13.xlsx-Triple-Unnamed_3
Genes (169): ABRACL ACIN1 ADA2 ALDOA ANP32A APIP ARHGEF1 ARID1A ARID1B ARL3 ATAD2 ATAD3B ATP5PO BAG5 BAZ1A BAZ1B BICRA BLOC1S3 BMS1 BOLA2 BRD1 BZW2 C1orf174 C1orf52 CARD19 CASKIN2 CBX8 CCT6B CDC42 CDYL CENPT CFDP1 CHAF1A CLIP1 CSTB CTDP1 CTDSPL2 CYBRD1 DCAF13 DDX18 DDX52 DEPTOR DGKH DNTTIP1 DONSON DPF2 ESF1 FAM120C FBL FYTTD1 GATAD2A GATM GMFG H2BC26 HACD3 HELB HIRA HMGA1 HTRA2 IMMT IMP3 IRS2 JRK KANSL2 KDM1B KDM2A KIF22 KRT17 L3MBTL3 LAMP5 MAK16 MBD2 MEF2A MGA MIDEAS MRPS35 MTA1 MTX2 MYO1G NCBP3 NHEJ1 NIPBL NOC4L NOL6 NOL7 NOL8 NOP9 NOPCHAP1 NSD3 NSMCE3 NTHL1 NUCB2 PBRM1 PCYOX1L PDSS1 PHC2 PHF14 PHF8 PIR POGZ POU2F1 PSIP1 PSME3IP1 QDPR R3HCC1 RAB10 RAB1B RAB8A RAD18 RAD51AP1 RAP1B RAP2B RCL1 RIC8B RMDN3 RNF169 RPF2 RPLP1 RREB1 RRP8 RRP9 RUNX3 SAMD1 SAMM50 SARNP SCAF11 SCNM1 SEMA4C SEPTIN6 SET SLC25A32 SLC2A10 SLC39A14 SLC7A6OS SLTM SLX9 SMAD5 SMARCA2 SMARCA5 SMARCC1 SMARCC2 SMARCD1 SNX29 SPI1 SPINDOC SPN SRCAP SRGN STX12 SUGP2 SVIL TASOR TMEM201 TMEM205 TPM2 TPM3 TRIP12 UBE2R2 URB1 UTP15 UTP4 WDR3 WDR36 XPC ZC3H11A ZNF148 ZNF428 ZNF512B ZNF710
